Source: Rummagene, which extracts columns of genes from supplementary tables. Genes are given as human symbols even where the study used another organism, and not in the table's order.

Genes (14): CXCL8 IFNGR1 IL10 IL13 IL17A IL1B IL1R1 IL1R2 IL2 IL4 IL6 NFKB1 NFKB2 TNF
Column: v1.xml-Table_1-Gene

Paper: PMC3340525
